Gene lists read by software from the paper's tables and supplementary files (Rummagene). Names were converted to human gene symbols, whatever the organism studied; row order is not kept.

Genes (10): ALDH1A1 BCL2 CD34 CD99 FLT1 FLT4 GRIA2 KDR PECAM1 SMN1
Column: 12886_2025_4223_MOESM1_ESM.pdf-0-Positive

Genes (8): ALDH1A1 BCL2 CD34 CD99 FLT1 GRIA2 KDR SMN1
Column: 12886_2025_4223_MOESM2_ESM.pdf-0-Antibody; 12886_2025_4223_MOESM3_ESM.pdf-0-Antibody

Paper: PMC12261813
